Source: Rummagene, which extracts columns of genes from supplementary tables. Genes are given as human symbols even where the study used another organism, and not in the table's order.

Genes (44): OAS3, IRGQ, HLA-C, NCBP1, ARPC5L, BTN3A3, FRK, SLC38A4, DDX60, SPCS1, IFIT2, MAD1L1, CRTAP, OAS2, GPX2, YTHDC2, TAPBP, MRPS26, UBE2L6, HLA-A, PURB, AGPAT5, PCYT1A, ADAR, GBP1, PIGR, PSMB9, PGP, DCK, SAMHD1, SLC25A22, ELMO2, IFIT1, PTBP3, ISG15, PSMB8, NFKB2, ICAM1, PNKD, STAT1, ST6GAL1, DTX3L, CRELD1, SEPSECS
Column: 41598_2020_72294_MOESM4_ESM.docx-0-Gene_Name
Caption: List of pathways significant enriched in the proteins listed in Sup. Table **1**  Supplementary file4

Paper: PMC7498609
